Paper: PMC11657045 (part 3 of 4)
Gene lists read by software from the paper's tables and supplementary files (Rummagene). Names were converted to human gene symbols, whatever the organism studied; row order is not kept.

Column: ALL-79-3448-s004.xlsx-T6_DAP_RPrePPi_RPostPPI-Table_6_Differentially_accumulated_proteins_RPrePPi_vs_RPostPPI_EoE_patients
Genes (1655): A1BG, A2M, A2ML1, AACS, AARS1, ABCE1, ABCF1, ABCF3, ABI1, ABL1, ABLIM1, ACAA1, ACAA2, ACAD9, ACADM, ACADS, ACADVL, ACAP2, ACAT1, ACBD3, ACLY, ACO1, ACO2, ACOT11, ACOT12, ACOT7, ACOX1, ACOX3, ACP3, ACSL1, ACSL3, ACTBL2, ACTL6A, ACTN1, ACTN4, ACTR1A, ACTR2, ACTR3, ADAM10, ADCY10, ADD3, ADH5, ADH7, ADK, ADSS2, AFDN, AFG3L2, AGK, AGL, AGPS, AGR2, AGT, AHCY, AHCYL1, AHNAK, AHNAK2, AHSA1, AHSG, AIFM1, AIMP1, AIMP2, AK2, AK3, AKAP9, AKR1A1, AKR1B10, AKR7A2, ALAD, ALB, ALDH16A1, ALDH1A1, ALDH1A3, ALDH2, ALDH3A1, ALDH3A2, ALDH4A1, ALDH6A1, ALDH7A1, ALDH9A1, ALDOA, ALDOC, ALOX12, ALOX15, ALYREF, AMBP, AMY1B, ANK3, ANKRD11, ANKRD12, ANP32A, ANXA1, ANXA10, ANXA11, ANXA2, ANXA3, ANXA4, ANXA5, ANXA6, ANXA7, ANXA9, AOC3, AP1B1, AP1G1, AP1M2, AP1S1, AP2A1, AP3D1, APC, APCS, APEH, APEX1, API5, APMAP, APOA1, APOA4, APOB, APOBEC3A, APOBR, APOC3, APOD, APOH, APPL1, APRT, ARCN1, ARF4, ARF5, ARF6, ARFIP1, ARHGAP1, ARHGAP4, ARHGDIA, ARHGDIB, ARHGEF1, ARHGEF10L, ARHGEF5, ARL1, ARPC1A, ARPC2, ARPC3, ARPC4, ARPC5, ARPC5L, ASAH1, ASPH, ASPN, ASS1, ATG3, ATIC, ATL3, ATP10A, ATP1A1, ATP1B1, ATP1B3, ATP2A2, ATP2A3, ATP2B4, ATP4A, ATP5F1A, ATP5F1B, ATP5F1C, ATP5ME, ATP5MF, ATP5MG, ATP5MK, ATP5PB, ATP5PD, ATP5PF, ATP5PO, ATP6V0D1, ATP6V1A, ATP6V1B2, ATP6V1E1, ATXN10, AZGP1, BAG3, BAIAP2, BAX, BBS9, BCKDHB, BDH1, BGN, BICDL2, BLMH, BLTP3A, BLVRA, BLVRB, BPIFB1, BSG, BUB3, C1QBP, C1QC, C1R, C1orf116, C3, C4B, C4BPA, C6, C9, CA1, CA2, CAB39, CACYBP, CAD, CADPS, CALD1, CALML3, CALR, CALU, CAMK1D, CAND1, CANX, CAP1, CAPG, CAPN1, CAPN14, CAPN2, CAPNS1, CAPNS2, CAPRIN1, CAPZA1, CAPZB, CARM1, CARS1, CAST, CAT, CAV1, CAVIN1, CAVIN2, CBR1, CBR3, CBX3, CBX5, CCAR2, CCDC47, CCDC6, CCT2, CCT3, CCT4, CCT5, CCT6A, CCT7, CCT8, CD109, CD44, CD59, CD74, CD82, CD9, CDC37, CDC42, CDC42BPB, CDCP1, CDH1, CDH3, CDK1, CDK5RAP3, CEACAM5, CENPF, CES1, CES2, CES4A, CFAP46, CFAP53, CFB, CFH, CFL1, CHCHD2, CHCHD3, CHMP2A, CHMP4A, CHMP4B, CHP1, CIRBP, CIT, CKAP4, CKB, CKMT1B, CLCA2, CLCA4, CLIC1, CLIC3, CLINT1, CLIP1, CLPP, CLTB, CLTC, CLU, CLUH, CMAS, CMPK1, CNDP2, CNN1, CNN2, CNN3, CNOT12, CNP, CNTRL, COL14A1, COL1A1, COL1A2, COL6A1, COL6A2, COL6A3, COL6A5, COL6A6, COL7A1, COLEC12, COMT, COPA, COPB1, COPB2, COPE, COPG1, COPS2, COPS3, COPS4, COPS7A, COPZ1, CORO1A, CORO1B, CORO1C, COX4I1, COX5A, COX5B, COX6B1, COX7A2, CP, CPNE1, CPNE3, CPPED1, CPSF6, CPSF7, CRABP2, CRAT, CRNN, CROCC, CRYAB, CRYBG1, CRYBG2, CS, CSDE1, CSE1L, CSK, CSNK1A1, CSNK2A1, CSRP1, CSTA, CSTB, CSTF2, CTNNA1, CTNNA2, CTNNB1, CTNND1, CTPS1, CTSA, CTSB, CTSC, CTSD, CTTN, CUL1, CUL3, CYB5A, CYB5B, CYB5R1, CYB5R3, CYBB, CYC1, CYCS, CYFIP1, CYP11B2, CYP51A1, CYRIB, CYSRT1, DAD1, DAPK1, DARS1, DAZAP1, DBI, DBNL, DCAF7, DCD, DCN, DCTN1, DCTN2, DDB1, DDOST, DDT, DDX1, DDX17, DDX21, DDX39B, DDX3X, DDX3Y, DDX42, DDX46, DDX5, DDX6, DECR1, DEK, DENND1C, DES, DGKA, DHRS1, DHX15, DHX9, DIAPH1, DIS3, DLAT, DLD, DLST, DMBT1, DMKN, DNAH3, DNAJA1, DNAJA2, DNAJB1, DNAJB11, DNAJC11, DNAJC7, DNAJC9, DNM1L, DNM2, DOCK3, DOCK9, DPM1, DPP3, DPT, DPYD, DPYSL2, DPYSL3, DRG1, DSC2, DSC3, DSG1, DSG3, DSP, DST, DSTN, DUOX1, DUSP3, DUSP4, DUT, DYNC1H1, DYNC1LI1, DYNC1LI2, DYNLL1, ECH1, ECHDC1, ECHS1, ECI1, ECM1, ECPAS, EEA1, EEF1A1, EEF1B2, EEF1D, EEF1G, EEF2, EFHD2, EFL1, EFTUD2, EHD1, EHD2, EHD3, EHD4, EIF2A, EIF2S1, EIF2S2, EIF2S3, EIF3A, EIF3B, EIF3D, EIF3E, EIF3F, EIF3G, EIF3H, EIF3I, EIF3J, EIF3K, EIF3L, EIF3M, EIF4A1, EIF4A2, EIF4A3, EIF4E, EIF4G1, EIF4G2, EIF4H, EIF5, EIF5A, EIF5B, EIF6, ELAVL1, EMC1, EMC2, EML2, EML4, ENDOD1, ENDOU, ENO1, EPB41L1, EPHA2, EPHX1, EPPK1, EPRS1, EPS15, EPS15L1, EPS8L1, EPS8L2, EPX, ERAP1, ERAP2, ERLIN2, ERO1A, ERP29, ERP44, ESD, ESRP1, ESYT1, ETF1, ETFA, ETFB, ETFDH, ETHE1, EVPL, EVPLL, EWSR1, EXOC5, EZR, F13A1, F2, FABP5, FAF2, FAHD1, FAM114A1, FAM120A, FAM162A, FAM3C, FARSA, FARSB, FAS, FASN, FBL, FBLN1, FBLN5, FBN1, FBP1, FDFT1, FDPS, FERMT3, FGA, FGB, FGFBP1, FGG, FH, FHL1, FKBP3, FKBP4, FKBP8, FLII, FLNA, FLNB, FLNC, FLOT1, FLOT2, FN1, FNTA, FSCN1, FUCA1, FUS, FUT1, G3BP1, G6PD, GAK, GALE, GALK1, GALNT7, GANAB, GAPDH, GAR1, GARS1, GART, GBP1, GBP6, GC, GCA, GCN1, GDI1, GDI2, GDPD3, GFM1, GFPT1, GFUS, GGCT, GGH, GIPC1, GJB2, GLG1, GLO1, GLOD4, GLRX3, GLTP, GLUD1, GLUL, GMPS, GNAI2, GNAI3, GNAS, GNB1, GNB2, GNPDA1, GOLGA4, GOLGB1, GORASP2, GOT1, GOT2, GPD1L, GPD2, GPI, GPT2, GPX1, GPX4, GRHPR, GRID1, GRID2IP, GSN, GSPT1, GSR, GSS, GSTK1, GSTM3, GSTO1, GSTP1, GSTT1, GTF2I, GYG1, H1-5, H4C13, HADH, HADHA, HADHB, HARS1, HAT1, HBA2, HBB, HBD, HDAC1, HDGF, HDLBP, HEBP2, HECTD1, HIBCH, HK1, HK2, HK3, HLA-A, HLA-B, HLA-C, HLA-DRA, HM13, HMCN1, HMGB1, HMGB2, HMGCS1, HMOX2, HNRNPA0, HNRNPA1, HNRNPA2B1, HNRNPA3, HNRNPAB, HNRNPC, HNRNPD, HNRNPDL, HNRNPF, HNRNPH1, HNRNPH2, HNRNPH3, HNRNPK, HNRNPL, HNRNPM, HNRNPR, HNRNPU, HNRNPUL1, HNRNPUL2, HOOK1, HP, HP1BP3, HPGD, HPX, HRG, HSD17B10, HSD17B12, HSD17B4, HSDL2, HSP90AA1, HSP90AB1, HSP90B1, HSPA2, HSPA4, HSPA4L, HSPA5, HSPA6, HSPA8, HSPA9, HSPB1, HSPD1, HSPE1, HSPG2, HSPH1, HTATSF1, HUWE1, HYOU1, IARS1, IARS2, IDE, IDH1, IDH2, IDH3A, IFI16, IFIT3, IGBP1, IGF2R, IL18, IL1RN, IL36A, ILF2, ILF3, ILK, IMMT, IMPDH2, INPP1, IPO5, IPO7, IQGAP1, IQGAP2, ITGA6, ITGAM, ITGB1, ITGB2, ITGB4, ITIH1, ITIH2, ITIH3, ITIH4, ITPKC, ITPR3, IVL, JCHAIN, JUP, KARS1, KCTD12, KEAP1, KHDRBS1, KHSRP, KIAA1217, KIF5B, KIF5C, KIFAP3, KLK10, KLK13, KNG1, KPNB1, KRT1, KRT10, KRT13, KRT14, KRT15, KRT16, KRT17, KRT18, KRT19, KRT2, KRT24, KRT3, KRT34, KRT4, KRT5, KRT6A, KRT6B, KRT6C, KRT7, KRT71, KRT72, KRT73, KRT75, KRT76, KRT77, KRT78, KRT79, KRT8, KRT80, KRT84, KRT86, KRT9, KTN1, LAD1, LAMA3, LAMA5, LAMB1, LAMB2, LAMB3, LAMC1, LAMC2, LAP3, LARS1, LASP1, LCN2, LCP1, LDHA, LDHB, LETM1, LGALS1, LGALS3, LGALS3BP, LGALS7B, LLGL2, LMAN1, LMAN2, LMNA, LMNB1, LMNB2, LMO7, LONP1, LRBA, LRP1, LRPPRC, LRRC47, LRRC59, LRRFIP1, LRRFIP2, LRRIQ1, LSM14A, LSS, LTA4H, LTF, LUC7L2, LUC7L3, LUM, LYPD3, LYZ, LZTS3, M6PR, MAB21L4, MACF1, MACROH2A1, MANF, MAOA, MAP4, MAPK1, MAPRE1, MARCHF4, MARCKS, MARS1, MAST3, MAT2A, MAT2B, MATR3, MCCC2, MCM2, MCM3, MCM4, MCM5, MCM6, MCM7, MDH1, MDH2, ME1, MEAK7, MED15, METAP1, METAP2, MGLL, MGST1, MIF, MMUT, MNDA, MPO, MPP7, MPZL2, MRPS27, MSN, MT-CO2, MTA2, MTCH2, MTDH, MTHFD1, MTTP, MUC1, MUC21, MUC4, MUC5AC, MUC5B, MVP, MX1, MYBPC1, MYH10, MYH11, MYH13, MYH14, MYH3, MYH7B, MYH9, MYL6, MYL9, MYLK, MYO1C, MYO1E, MYO6, MYO7A, MYOF, MZB1, NACA, NAGK, NAMPT, NANS, NAP1L1, NAP1L4, NAPA, NAPRT, NARS1, NBEAL2, NCBP1, NCCRP1, NCF2, NCKAP1, NCOR1, NDRG1, NDRG2, NDUFA10, NDUFA13, NDUFA9, NDUFB10, NDUFB3, NDUFB4, NDUFB5, NDUFB8, NDUFB9, NDUFS1, NDUFS2, NDUFS3, NDUFS5, NDUFS7, NDUFS8, NDUFV1, NDUFV2, NEB, NECTIN4, NEDD8, NF2, NHERF1, NHERF2, NIBAN1, NIBAN2, NID1, NID2, NIPSNAP1, NIPSNAP3A, NIT2, NLRP2, NME1, NMT1, NNT, NONO, NOP56, NOP58, NPEPPS, NPM1, NSDHL, NSF, NSFL1C, NUCB1, NUCB2, NUCLEOLIN, NUDC, NUDT21, NUDT5, NUMA1, NUP155, NUP210, NUP50, NUP93, NUP98, NYNRIN, OAT, OCIAD1, OGDH, OGN, OLA1, OPA1, ORM1, ORM2, OSBP, OSBPL10, OSTF1, OTUB1, OXCT1, OXSR1, P4HB, PA2G4, PABPC1, PABPC4, PABPN1, PACSIN2, PACSIN3, PADI1, PAFAH1B1, PAICS, PAIP1, PAK2, PARK7, PARP1, PARVA, PBDC1, PC, PCBP1, PCBP2, PCCA, PCCB, PCDH12, PCDHB10, PCK2, PCMT1, PCNA, PCYOX1, PDAP1, PDCD10, PDCD4, PDCD5, PDCD6, PDCD6IP, PDHA1, PDHB, PDIA3, PDIA4, PDIA6, PDLIM1, PDLIM2, PDLIM5, PDLIM7, PDXK, PEBP1, PEF1, PEPD, PFKL, PFKP, PFN1, PGAM1, PGD, PGK1, PGLS, PGM1, PGM2, PGM5, PGRMC2, PHB1, PHB2, PHGDH, PHKA2, PICALM, PIGR, PIP, PITPNA, PITPNB, PITRM1, PKM, PKP1, PKP3, PLAA, PLCB3, PLCD1, PLD3, PLEC, PLG, PLIN3, PLP2, PLS3, PLXNB2, PML, PMM2, PMVK, PNP, POF1B, POLE, PON1, POR, POSTN, PPA1, PPA2, PPIA, PPIB, PPID, PPL, PPM1G, PPME1, PPP1CB, PPP1R12A, PPP1R13L, PPP1R7, PPP2R1A, PPP2R2A, PPP2R5A, PPP3CC, PPP4C, PPP5C, PRDX1, PRDX2, PRDX3, PRDX4, PRDX5, PRDX6, PRELP, PRG2, PRG3, PRKAR1A, PRKAR2A, PRKCSH, PRKDC, PRMT1, PRPF19, PRPF40A, PRPF8, PRXL2A, PSAP, PSAT1, PSMA1, PSMA2, PSMA3, PSMA4, PSMA5, PSMA6, PSMA7, PSMB1, PSMB2, PSMB3, PSMB4, PSMB5, PSMB6, PSMB8, PSMC1, PSMC2, PSMC3, PSMC4, PSMC5, PSMC6, PSMD1, PSMD11, PSMD12, PSMD13, PSMD14, PSMD2, PSMD3, PSMD4, PSMD5, PSMD6, PSMD7, PSME1, PSME2, PSME3, PSPC1, PTBP1, PTBP3, PTGES3, PTGFRN, PTGR1, PTMA, PTPA, PTPN1, PTPRC, PTPRF, PUF60, PYCARD, PYGB, PYGL, PYM1, QARS1, RAB10, RAB11FIP1, RAB13, RAB14, RAB18, RAB1A, RAB21, RAB22A, RAB25, RAB27A, RAB2A, RAB32, RAB3D, RAB3GAP2, RAB5A, RAB5B, RAB5C, RAB6A, RAB7A, RAB9A, RACK1, RAD23B, RAD50, RAD9B, RALA, RALY, RAN, RANBP1, RANBP2, RANBP9, RANGAP1, RAP1A, RARS1, RBBP4, RBM14, RBM39, RBM47, RCC1, RCC2, RCN1, RCN2, RCOR1, REEP5, RER1, REV3L, RHCG, RHOA, RHOG, RIMKLB, RMDN1, RNASE2, RNASE3, RNF213, RNH1, RNPEP, RNPS1, RO60, ROCK2, RPA1, RPL10, RPL10A, RPL11, RPL12, RPL13, RPL13A, RPL14, RPL15, RPL17, RPL18, RPL18A, RPL21, RPL22, RPL23, RPL23A, RPL24, RPL27, RPL27A, RPL3, RPL30, RPL31, RPL32, RPL36, RPL38, RPL4, RPL5, RPL6, RPL7, RPL7A, RPLP0, RPLP1, RPLP2, RPN1, RPN2, RPRD1B, RPS10, RPS11, RPS12, RPS13, RPS14, RPS15A, RPS16, RPS17, RPS18, RPS19, RPS2, RPS20, RPS23, RPS24, RPS25, RPS26, RPS27A, RPS3, RPS3A, RPS4X, RPS5, RPS6, RPS7, RPS8, RPS9, RPSA, RRBP1, RRM1, RTCB, RTKN2, RTN4, RUNDC3A, RUVBL1, RUVBL2, S100A10, S100A11, S100A14, S100A16, S100A2, S100A4, S100A7, S100A8, S100A9, SACK1H, SAMD9, SAMHD1, SAMM50, SARNP, SARS1, SART3, SBSN, SCAMP3, SCARB2, SCEL, SCFD1, SCIN, SCP2, SDC1, SDHA, SDHB, SDR16C5, SEC11C, SEC13, SEC22B, SEC23B, SEC24C, SEC31A, SELENBP1, SEPTIN10, SEPTIN2, SEPTIN6, SEPTIN7, SEPTIN9, SERBP1, SERPINA1, SERPINA3, SERPINA4, SERPINB1, SERPINB13, SERPINB2, SERPINB3, SERPINB4, SERPINB5, SERPINB6, SERPINB9, SERPINC1, SERPING1, SERPINH1, SET, SF3A1, SF3A3, SF3B1, SF3B2, SF3B3, SF3B6, SFN, SFPQ, SFXN1, SH3BGRL2, SH3BGRL3, SH3BP1, SH3GL1, SH3GLB1, SH3GLB2, SHMT1, SHMT2, SKP1, SLC1A5, SLC25A11, SLC25A12, SLC25A13, SLC25A24, SLC25A3, SLC25A5, SLC2A1, SLC3A2, SLC4A1, SLK, SMARCA5, SMARCC2, SMC1A, SMC3, SMC4, SMNDC1, SMTN, SNAP23, SNAP29, SND1, SNRNP200, SNRNP70, SNRPA1, SNRPD1, SNRPD2, SNRPD3, SNRPE, SNU13, SNX1, SNX2, SNX3, SNX5, SNX6, SOD2, SON, SORBS1, SORD, SPCS2, SPCS3, SPINK5, SPINT1, SPRR3, SPTAN1, SPTBN1, SPTBN2, SPTLC1, SQOR, SRGAP1, SRGAP3, SRM, SRP54, SRP68, SRP72, SRP9, SRPRB, SRRM2, SRSF1, SRSF10, SRSF3, SRSF5, SRSF6, SRSF7, SRSF9, SSB, SSBP1, SSH3, SSR1, SSR4, SSRP1, ST13, STAM, STAP2, STAT1, STAT3, STAU1, STIM1, STING1, STIP1, STK24, STK31, STK39, STMN1, STOM, STOML2, STRAP, STRN, STT3A, STT3B, STX7, SUB1, SUCLA2, SUCLG1, SUCLG2, SULT2B1, SUN2, SUPT16H, SURF4, SWAP70, SYMPK, SYNCRIP, SYNE1, SYNE2, SYNM, SYNPO2, SYPL1, SYTL1, TACC2, TACSTD2, TAF15, TAGLN, TAGLN2, TALDO1, TANGO6, TARDBP, TARS1, TBR1, TCERG1, TCP1, TECR, TF, TGFBI, TGM1, TGM2, TGM3, THUMPD1, TIGD1, TIGD7, TIMM44, TJP1, TJP2, TKT, TLN1, TMED10, TMED2, TMED5, TMED7, TMED9, TMEM33, TMEM43, TMOD3, TMPO, TMPRSS11B, TMPRSS11E, TMT1A, TMX1, TMX2, TMX3, TNC, TNFAIP6, TNPO1, TNXB, TOLLIP, TOM1, TOM1L2, TOMM40, TOMM70, TOP2A, TPD52, TPD52L1, TPD52L2, TPI1, TPM1, TPM3, TPM4, TPP2, TPPP3, TPR, TPRG1, TPT1, TRA2A, TRA2B, TRAP1, TRAPPC10, TRIM16, TRIM25, TRIM28, TRIM29, TRIOBP, TRIP10, TRRAP, TSFM, TSLIG3B, TST, TTF2, TTLL12, TTN, TTR, TUBA1C, TUBA4A, TUBB, TUBB2A, TUBB6, TUFM, TWF1, TWF2, TXN, TXNDC17, TXNDC5, TXNL1, TYMP, U2SURP, UACA, UAP1, UBA1, UBA2, UBA3, UBA6, UBA7, UBAP2L, UBE2I, UBE2M, UBE2N, UBE2V1, UBR4, UCHL3, UFL1, UGDH, UGGT1, UGP2, UGT1A7, UNC45A, UPF1, UQCRB, UQCRC1, UQCRC2, UQCRFS1, USO1, USP14, USP47, USP5, USP7, VARS1, VAT1, VBP1, VCL, VCP, VDAC1, VDAC2, VDAC3, VIM, VPS13D, VPS26A, VPS35, VPS4B, VSIG10L, VSNL1, VTA1, VTN, WARS1, WASF2, WDR1, WDR44, WDR72, WDR73, WDR87, WRNIP1, WWC1, XPO1, XRCC5, XRCC6, XRN2, YAP1, YARS1, YBX1, YBX3, YLPM1, YWHAB, YWHAE, YWHAG, YWHAH, YWHAQ, YWHAZ, ZC3H15, ZG16B, ZGRF1, ZNF185, ZNF207, ZRANB2

Column: ALL-79-3448-s004.xlsx-T8_DAP_RPostPPI_NRPost_PPI-Table_8_Differentially_accumulated_proteins_RPostPPi_vs_NRPostPPI_EoE_patients
Genes (1639): A1BG, A2M, A2ML1, AACS, AARS1, ABCE1, ABCF1, ABCF3, ABI1, ABL1, ABLIM1, ACAA1, ACAA2, ACAD9, ACADM, ACADVL, ACAP2, ACAT1, ACBD3, ACLY, ACO1, ACO2, ACOT11, ACOT12, ACOT7, ACOX1, ACOX3, ACP3, ACSL1, ACSL3, ACTBL2, ACTL6A, ACTN1, ACTN4, ACTR1A, ACTR2, ACTR3, ADAM10, ADCY10, ADD3, ADH5, ADH7, ADK, ADSS2, AFDN, AFG3L2, AGK, AGL, AGPS, AGR2, AGT, AHCY, AHCYL1, AHNAK, AHNAK2, AHSA1, AHSG, AIFM1, AIMP1, AIMP2, AK2, AK3, AKAP9, AKR1A1, AKR1B10, AKR7A2, ALAD, ALB, ALDH16A1, ALDH1A1, ALDH1A3, ALDH2, ALDH3A1, ALDH3A2, ALDH4A1, ALDH6A1, ALDH7A1, ALDH9A1, ALDOA, ALDOC, ALOX12, ALOX15, ALYREF, AMBP, AMY1C, ANK3, ANKRD11, ANKRD12, ANP32A, ANXA1, ANXA10, ANXA11, ANXA2, ANXA3, ANXA4, ANXA5, ANXA6, ANXA7, ANXA9, AOC3, AP1B1, AP1G1, AP1M2, AP1S1, AP2A1, AP2M1, AP3D1, APC, APCS, APEH, APEX1, API5, APMAP, APOA1, APOA4, APOB, APOBEC3A, APOD, APOH, APPL1, APRT, ARCN1, ARF4, ARF5, ARF6, ARFIP1, ARHGAP1, ARHGAP4, ARHGDIA, ARHGDIB, ARHGEF1, ARHGEF10L, ARHGEF5, ARL1, ARL6IP5, ARPC1A, ARPC2, ARPC3, ARPC4, ARPC5, ARPC5L, ASAH1, ASPH, ASPN, ASS1, ATG3, ATIC, ATL3, ATP10A, ATP1A1, ATP1B1, ATP1B3, ATP2A2, ATP2A3, ATP2B4, ATP4A, ATP5F1A, ATP5F1B, ATP5F1C, ATP5ME, ATP5MF, ATP5MG, ATP5MK, ATP5PB, ATP5PD, ATP5PF, ATP5PO, ATP6V0D1, ATP6V1A, ATP6V1B2, ATP6V1D, ATP6V1E1, ATXN10, AZGP1, BAG3, BAIAP2, BAX, BBS9, BCKDHB, BDH1, BGN, BICDL2, BLMH, BLTP3A, BLVRA, BLVRB, BPIFB1, BSG, BUB3, C1QBP, C1R, C1orf116, C3, C4B, C4BPA, C6, C9, CA1, CA2, CAB39, CACYBP, CADPS, CALD1, CALML3, CALR, CALU, CAMK1D, CAND1, CANX, CAP1, CAPG, CAPN1, CAPN14, CAPN2, CAPNS1, CAPNS2, CAPRIN1, CAPZA1, CAPZB, CARM1, CAST, CAT, CAV1, CAVIN1, CBR1, CBR3, CBX3, CCAR2, CCDC47, CCDC6, CCT2, CCT3, CCT4, CCT5, CCT6A, CCT7, CCT8, CD109, CD44, CD59, CD74, CD82, CD9, CDC37, CDC42, CDC42BPB, CDCP1, CDH1, CDH3, CDK1, CDK5RAP3, CEACAM5, CENPF, CES1, CES2, CES4A, CFAP46, CFAP53, CFB, CFH, CFL1, CHCHD2, CHCHD3, CHMP2A, CHMP4A, CHMP4B, CHP1, CIRBP, CIT, CKAP4, CKB, CKMT1A, CLCA2, CLCA4, CLIC1, CLIC3, CLINT1, CLIP1, CLPP, CLTB, CLTC, CLU, CLUH, CMAS, CMPK1, CNDP2, CNN1, CNN2, CNN3, CNOT12, CNP, CNTRL, COL12A1, COL14A1, COL1A1, COL1A2, COL6A1, COL6A2, COL6A3, COL6A5, COL6A6, COL7A1, COLEC12, COMT, COPA, COPB1, COPB2, COPE, COPG1, COPS3, COPS4, COPS7A, COPZ1, CORO1A, CORO1B, CORO1C, COX4I1, COX5A, COX5B, COX6B1, COX7A2, CP, CPNE1, CPNE3, CPPED1, CPSF6, CPSF7, CRABP2, CRAT, CRNN, CROCC, CRYAB, CRYBG1, CRYBG2, CS, CSDE1, CSE1L, CSK, CSNK1A1, CSNK2A1, CSRP1, CSTA, CSTB, CTNNA1, CTNNA2, CTNNB1, CTNND1, CTPS1, CTSA, CTSB, CTSC, CTSD, CTSG, CTTN, CUL1, CUL3, CYB5A, CYB5B, CYB5R1, CYB5R3, CYBB, CYC1, CYCS, CYFIP1, CYP11B2, CYP51A1, CYRIB, CYSRT1, DAD1, DAPK1, DARS1, DAZAP1, DBI, DBNL, DCD, DCN, DCTN1, DCTN2, DDB1, DDOST, DDT, DDX1, DDX17, DDX21, DDX39B, DDX3X, DDX3Y, DDX42, DDX46, DDX5, DDX6, DECR1, DEK, DENND1C, DES, DGKA, DHRS1, DHX15, DHX9, DIAPH1, DIS3, DLAT, DLD, DLST, DMBT1, DMKN, DNAH3, DNAJA1, DNAJA2, DNAJB1, DNAJB11, DNAJC11, DNAJC7, DNAJC9, DNM1L, DNM2, DOCK3, DOCK9, DPM1, DPP3, DPT, DPYD, DPYSL2, DPYSL3, DRG1, DSC2, DSC3, DSG1, DSG3, DSP, DST, DSTN, DUOX1, DUSP3, DUSP4, DUT, DYNC1H1, DYNC1LI1, DYNC1LI2, DYNLL1, ECH1, ECHDC1, ECHS1, ECI1, ECM1, ECPAS, ECT2L, EEA1, EEF1A1, EEF1B2, EEF1D, EEF1G, EEF2, EFHD2, EFL1, EFTUD2, EHD1, EHD2, EHD3, EHD4, EIF2A, EIF2S1, EIF2S2, EIF2S3, EIF3A, EIF3B, EIF3D, EIF3E, EIF3F, EIF3G, EIF3H, EIF3I, EIF3J, EIF3K, EIF3L, EIF3M, EIF4A1, EIF4A2, EIF4A3, EIF4E, EIF4G1, EIF4H, EIF5, EIF5A, EIF5B, EIF6, ELAVL1, EMC1, EMC2, EML2, EML4, ENDOD1, ENDOU, ENO1, EPB41L1, EPHA2, EPHX1, EPPK1, EPRS1, EPS15, EPS15L1, EPS8L1, EPS8L2, EPX, ERAP1, ERAP2, ERLIN2, ERO1A, ERP29, ERP44, ESD, ESRP1, ESYT1, ETF1, ETFA, ETFB, ETFDH, ETHE1, EVPL, EWSR1, EXOC5, EZR, F13A1, F2, FABP5, FAF2, FAHD1, FAM114A1, FAM120A, FAM162A, FAM3C, FARSA, FARSB, FAS, FASN, FBL, FBLN1, FBLN5, FBN1, FBP1, FDFT1, FDPS, FGA, FGB, FGFBP1, FGG, FH, FHL1, FKBP3, FKBP4, FKBP8, FLII, FLNA, FLNB, FLNC, FLOT1, FLOT2, FN1, FSCN1, FUCA1, FUS, FUT1, G3BP1, G3BP2, G6PD, GALE, GALK1, GALNT7, GANAB, GAPDH, GAR1, GARS1, GART, GBP1, GBP6, GC, GCA, GCN1, GDI1, GDI2, GDPD3, GFM1, GFPT1, GFUS, GGCT, GGH, GIPC1, GLG1, GLO1, GLOD4, GLRX3, GLTP, GLUD1, GLUL, GMPS, GNAI2, GNAI3, GNAS, GNB1, GNB2, GNPDA1, GOLGA4, GOLGB1, GORASP2, GOT1, GOT2, GPD1L, GPD2, GPI, GPT2, GPX1, GPX4, GRHPR, GRID1, GSN, GSPT1, GSR, GSS, GSTK1, GSTM3, GSTO1, GSTP1, GSTT1, GTF2I, GYG1, H1-5, H4C13, HADH, HADHA, HADHB, HARS1, HAT1, HBA1, HBB, HBD, HDAC1, HDGF, HDLBP, HEBP2, HECTD1, HIBCH, HK1, HK2, HK3, HLA-A, HLA-B, HLA-C, HM13, HMCN1, HMGB1, HMGB2, HMGCS1, HMOX2, HNRNPA0, HNRNPA1, HNRNPA2B1, HNRNPA3, HNRNPAB, HNRNPC, HNRNPD, HNRNPDL, HNRNPF, HNRNPH1, HNRNPH2, HNRNPH3, HNRNPK, HNRNPL, HNRNPM, HNRNPR, HNRNPU, HNRNPUL1, HNRNPUL2, HOOK1, HP, HP1BP3, HPGD, HPX, HRG, HSD17B10, HSD17B12, HSD17B4, HSDL2, HSP90AA1, HSP90AB1, HSP90B1, HSPA2, HSPA4, HSPA4L, HSPA5, HSPA6, HSPA8, HSPA9, HSPB1, HSPD1, HSPE1, HSPG2, HSPH1, HTATSF1, HUWE1, HYOU1, IARS1, IARS2, IDE, IDH1, IDH2, IDH3A, IFI16, IFIT3, IGBP1, IGF2R, IL18, IL1RN, IL36A, ILF2, ILF3, ILK, IMMT, IMPDH2, INPP1, IPO5, IPO7, IQGAP1, IQGAP2, ITGA6, ITGAM, ITGB1, ITGB2, ITGB4, ITIH1, ITIH2, ITIH3, ITIH4, ITPKC, ITPR3, IVL, JCHAIN, JUP, KARS1, KCTD12, KEAP1, KHDRBS1, KHSRP, KIAA1217, KIF5B, KIFAP3, KLK10, KLK12, KLK13, KNG1, KPNB1, KRT1, KRT10, KRT12, KRT13, KRT14, KRT15, KRT16, KRT17, KRT18, KRT19, KRT2, KRT24, KRT3, KRT34, KRT4, KRT5, KRT6A, KRT6B, KRT6C, KRT7, KRT71, KRT72, KRT73, KRT75, KRT76, KRT77, KRT78, KRT79, KRT8, KRT80, KRT84, KRT86, KRT9, KTN1, LAD1, LAMA3, LAMA5, LAMB1, LAMB2, LAMB3, LAMC1, LAMC2, LAP3, LARS1, LASP1, LCN2, LCP1, LDHA, LDHB, LETM1, LGALS1, LGALS3, LGALS3BP, LGALS7, LLGL2, LMAN1, LMAN2, LMNA, LMNB1, LMNB2, LMO7, LMOD1, LONP1, LRBA, LRP1, LRPPRC, LRRC47, LRRC59, LRRFIP1, LRRFIP2, LRRIQ1, LSM14A, LSP1, LSS, LTA4H, LTF, LUC7L2, LUC7L3, LUM, LYPD3, LYZ, LZTS3, MAB21L4, MACF1, MACROH2A1, MANF, MAOA, MAP4, MAPK1, MAPRE1, MARCHF4, MARCKS, MARS1, MAST3, MAT2A, MAT2B, MATR3, MCCC2, MCM2, MCM3, MCM4, MCM5, MCM6, MCM7, MDH1, MDH2, ME1, MEAK7, MED15, METAP1, METAP2, MGLL, MGST1, MIF, MMUT, MNDA, MPO, MPP7, MRPS27, MSN, MT-CO2, MTA2, MTCH2, MTDH, MTHFD1, MTTP, MUC1, MUC21, MUC4, MUC5AC, MUC5B, MVP, MX1, MYBPC1, MYH10, MYH11, MYH13, MYH14, MYH3, MYH7B, MYH9, MYL6, MYL9, MYLK, MYO1C, MYO1E, MYO6, MYO7A, MYOF, MZB1, NAA50, NACA, NAGK, NAMPT, NANS, NAP1L1, NAP1L4, NAPA, NAPRT, NARS1, NBEAL2, NCBP1, NCCRP1, NCF2, NCKAP1, NCOR1, NDRG1, NDRG2, NDUFA10, NDUFA13, NDUFA5, NDUFB10, NDUFB3, NDUFB4, NDUFB5, NDUFB8, NDUFB9, NDUFS1, NDUFS2, NDUFS3, NDUFS5, NDUFS7, NDUFS8, NDUFV1, NDUFV2, NEB, NECTIN4, NEDD8, NF2, NHERF1, NHERF2, NIBAN1, NIBAN2, NID1, NID2, NIPSNAP1, NIPSNAP3A, NIT2, NLRP2, NME1, NMT1, NNT, NONO, NOP56, NOP58, NPEPPS, NPM1, NSDHL, NSF, NSFL1C, NUCB1, NUCB2, NUCLEOLIN, NUDC, NUDT21, NUDT5, NUMA1, NUP210, NUP50, NUP93, NUP98, NYNRIN, OAT, OCIAD1, OGDH, OGN, OLA1, OPA1, ORM1, ORM2, OSBP, OSBPL10, OSTF1, OTUB1, OXCT1, OXSR1, P4HB, PA2G4, PABPC1, PABPC4, PABPN1, PACSIN2, PACSIN3, PADI1, PAFAH1B1, PAICS, PAIP1, PAK2, PAPSS2, PARK7, PARP1, PARVA, PBDC1, PC, PCBP1, PCBP2, PCCA, PCCB, PCDH12, PCDHB10, PCK2, PCMT1, PCNA, PCYOX1, PDAP1, PDCD10, PDCD4, PDCD5, PDCD6, PDCD6IP, PDHA1, PDHB, PDIA3, PDIA4, PDIA6, PDLIM1, PDLIM2, PDLIM5, PDLIM7, PDXK, PEBP1, PEF1, PEPD, PFKL, PFKP, PFN1, PGAM1, PGD, PGK1, PGK2, PGLS, PGM1, PGM2, PGM5, PGRMC2, PHB1, PHB2, PHGDH, PHKA2, PICALM, PIGR, PITPNA, PITPNB, PITRM1, PKM, PKP1, PKP3, PLAA, PLCB3, PLCD1, PLD3, PLEC, PLG, PLIN3, PLP2, PLS3, PLXNB2, PML, PMM2, PMVK, PNP, POF1B, POLE, PON1, POR, POSTN, PPA1, PPA2, PPIA, PPIB, PPID, PPL, PPM1G, PPME1, PPP1CB, PPP1R12A, PPP1R13L, PPP1R7, PPP2R1A, PPP2R2A, PPP2R5A, PPP3CC, PPP4C, PPP5C, PRDX1, PRDX2, PRDX3, PRDX4, PRDX5, PRDX6, PRELP, PRG2, PRG3, PRKAR2A, PRKCSH, PRKDC, PRMT1, PRMT5, PRPF19, PRPF40A, PRPF8, PRXL2A, PSAP, PSAT1, PSMA1, PSMA2, PSMA3, PSMA4, PSMA5, PSMA6, PSMA7, PSMB1, PSMB2, PSMB3, PSMB4, PSMB5, PSMB8, PSMC1, PSMC2, PSMC3, PSMC4, PSMC5, PSMC6, PSMD1, PSMD11, PSMD12, PSMD13, PSMD14, PSMD2, PSMD3, PSMD4, PSMD5, PSMD6, PSMD7, PSME1, PSME2, PSME3, PSPC1, PTBP1, PTBP3, PTGES3, PTGFRN, PTGR1, PTPA, PTPN1, PTPRC, PTPRF, PUF60, PYCARD, PYGB, PYGL, PYM1, QARS1, RAB10, RAB11FIP1, RAB13, RAB14, RAB18, RAB1A, RAB21, RAB22A, RAB25, RAB27A, RAB2A, RAB32, RAB3D, RAB3GAP2, RAB5A, RAB5B, RAB5C, RAB6A, RAB7A, RAB9A, RACK1, RAD23B, RAD50, RAD9B, RALA, RALY, RAN, RANBP1, RANBP2, RANBP9, RANGAP1, RAP1A, RARS1, RBBP4, RBM14, RBM39, RBM47, RCC1, RCC2, RCN1, RCN2, RCOR1, RER1, REV3L, RHCG, RHOA, RHOG, RIMKLB, RMDN1, RNASE2, RNASE3, RNF213, RNH1, RNPEP, RNPS1, RO60, ROCK2, RPA1, RPL10, RPL10A, RPL11, RPL12, RPL13, RPL13A, RPL14, RPL15, RPL17, RPL18, RPL18A, RPL21, RPL22, RPL23, RPL23A, RPL24, RPL27, RPL27A, RPL3, RPL30, RPL31, RPL32, RPL36, RPL38, RPL4, RPL5, RPL6, RPL7, RPL7A, RPLP0, RPLP1, RPLP2, RPN1, RPN2, RPRD1B, RPS10, RPS11, RPS12, RPS13, RPS14, RPS15A, RPS16, RPS17, RPS18, RPS19, RPS2, RPS20, RPS23, RPS24, RPS25, RPS26, RPS27A, RPS3, RPS3A, RPS4X, RPS5, RPS6, RPS7, RPS8, RPS9, RPSA, RRBP1, RRM1, RTCB, RTKN2, RTN4, RUNDC3A, RUVBL1, RUVBL2, S100A10, S100A11, S100A14, S100A16, S100A2, S100A4, S100A7, S100A8, S100A9, SACK1H, SAMD9, SAMHD1, SAMM50, SARNP, SARS1, SART3, SBSN, SCAMP3, SCARB2, SCEL, SCFD1, SCIN, SCP2, SDC1, SDHA, SDHB, SDR16C5, SEC11C, SEC13, SEC22B, SEC23B, SEC24C, SEC31A, SELENBP1, SEPTIN2, SEPTIN6, SEPTIN7, SEPTIN9, SERBP1, SERPINA1, SERPINA3, SERPINA4, SERPINB1, SERPINB13, SERPINB2, SERPINB3, SERPINB4, SERPINB5, SERPINB6, SERPINB8, SERPINB9, SERPINC1, SERPING1, SERPINH1, SET, SF3A1, SF3A3, SF3B1, SF3B2, SF3B3, SF3B6, SFN, SFPQ, SFXN1, SH3BGRL2, SH3BP1, SH3GL1, SH3GLB1, SH3GLB2, SHMT1, SHMT2, SKP1, SLC25A11, SLC25A12, SLC25A13, SLC25A24, SLC25A3, SLC25A5, SLC2A1, SLC3A2, SLC4A1, SLK, SMARCA5, SMARCC2, SMC1A, SMC3, SMC4, SMNDC1, SMTN, SNAP23, SNAP29, SND1, SNRNP200, SNRNP70, SNRPA1, SNRPD2, SNRPD3, SNRPE, SNU13, SNX1, SNX2, SNX3, SNX5, SNX6, SOD2, SON, SORBS1, SORD, SPCS2, SPCS3, SPINK5, SPINT1, SPRR3, SPTAN1, SPTBN1, SPTBN2, SPTLC1, SQOR, SRGAP1, SRGAP3, SRP54, SRP68, SRP72, SRP9, SRPRB, SRRM2, SRSF1, SRSF10, SRSF3, SRSF5, SRSF6, SRSF7, SRSF9, SSB, SSBP1, SSH3, SSR1, SSR4, SSRP1, ST13, STAM, STAP2, STAT1, STAT3, STAU1, STIM1, STING1, STIP1, STK24, STK31, STK39, STMN1, STOM, STOML2, STRAP, STRN, STT3A, STT3B, STX12, STX7, SUB1, SUCLA2, SUCLG1, SUCLG2, SULT2B1, SUN2, SUPT16H, SURF4, SWAP70, SYMPK, SYNCRIP, SYNE1, SYNE2, SYNM, SYNPO2, SYPL1, SYTL1, TACC2, TACSTD2, TAF15, TAGLN, TAGLN2, TALDO1, TANGO6, TARDBP, TARS1, TBR1, TCERG1, TCP1, TECR, TF, TGFBI, TGM1, TGM2, TGM3, THUMPD1, TIGD1, TIGD7, TIMM44, TJP1, TJP2, TKT, TLN1, TMED10, TMED5, TMED7, TMED9, TMEM33, TMEM43, TMOD3, TMPO, TMPRSS11B, TMPRSS11E, TMT1A, TMX1, TMX2, TMX3, TNC, TNFAIP6, TNPO1, TNXB, TOLLIP, TOM1, TOM1L2, TOMM40, TOMM70, TOP2A, TOR1AIP1, TPD52, TPD52L1, TPD52L2, TPI1, TPM1, TPM3, TPM4, TPP2, TPPP3, TPR, TPRG1, TPT1, TRA2A, TRA2B, TRAP1, TRAPPC10, TRIM16, TRIM25, TRIM28, TRIM29, TRIOBP, TRIP10, TRRAP, TSFM, TSLIG3B, TST, TTF2, TTLL12, TTN, TTR, TUBA1C, TUBA4A, TUBB, TUBB2A, TUBB6, TUFM, TWF1, TWF2, TXN, TXNDC17, TXNDC5, TXNL1, TYMP, U2AF2, U2SURP, UACA, UAP1, UBA1, UBA2, UBA3, UBA6, UBA7, UBAP2L, UBE2I, UBE2M, UBE2N, UBE2V1, UBR4, UCHL3, UFL1, UGDH, UGGT1, UGP2, UGT1A7, UNC45A, UPF1, UQCRB, UQCRC1, UQCRC2, UQCRFS1, USO1, USP14, USP47, USP5, USP7, VARS1, VAT1, VBP1, VCL, VCP, VDAC1, VDAC2, VDAC3, VIM, VPS13D, VPS26A, VPS35, VPS4B, VSIG10L, VSNL1, VTA1, VTN, WARS1, WASF2, WDR1, WDR44, WDR72, WDR73, WDR87, WRNIP1, WWC1, XPO1, XRCC5, XRCC6, XRN2, YAP1, YARS1, YBX1, YBX3, YWHAB, YWHAE, YWHAG, YWHAH, YWHAQ, YWHAZ, ZC3H15, ZG16B, ZGRF1, ZNF185, ZNF207, ZRANB2

Column: ALL-79-3448-s004.xlsx-T9_PPiR_Signature_localization-Table_9_PPI_response_Protein_Signature_localization
Genes (101): A2ML1, ABCF1, ACBD3, ADH7, ADSS2, ALDH3A1, ALOX15, ARL1, ATIC, ATP5MF, BICDL2, BLTP3A, CA2, CALD1, CALML3, CAVIN1, CD44, CLCA4, CLIC3, CNN3, COPS4, COX5A, CPSF6, CRNN, CSTB, DCAF7, ECM1, EIF4G2, ELAVL1, EPX, ERO1A, FAS, FGG, FLNA, GC, GLTP, GSTO1, HP1BP3, HSP90B1, IL1RN, ITIH1, ITPR3, IVL, KRT14, KRT16, KRT17, KRT6B, KRT76, KRT78, MCM2, MSN, MUC21, MX1, PDXK, PGD, POSTN, PPL, PPP1R7, PRDX3, PRG3, PSAP, PSMA1, PSMA3, PSMD6, PSME3, RCN2, REEP5, RNASE2, RNASE3, RPL10, RPL13, RPL17, RPL4, S100A14, S100A16, S100A8, S100A9, SARNP, SCEL, SCIN, SERPINB1, SERPINC1, SH3BGRL3, SLC25A3, SNRPE, SPINK5, SPRR3, SSR1, SSR4, STOML2, TGFBI, TGM1, TGM3, TNFAIP6, TPM4, TPRG1, TYMP, UBA6, UBE2N, VIM, ZNF185

Column: ALL-79-3448-s004.xlsx-T11_RPrePPi_NRPrePPI-Table_11_Differentially_accumulated_proteins_RPrePPi_vs_NRPrePPI; ALL-79-3448-s004.xlsx-T13_PPi_prediction_localization-hgnc_symbol
Genes (28): ARL1, ATP5MF, ATP6V1D, CFB, COL6A5, DHRS1, EIF3F, GDI1, GLUL, HK3, HM13, ITPKC, LARS1, LZTS3, NDUFS7, NHERF2, NID2, NLRP2, PCBP2, PCCB, PPME1, RAB13, TNPO1, TPRG1, TRRAP, UBE2N, UQCRB, YBX3
